Paper: PMC13588829
Source: Rummagene, which extracts columns of genes from supplementary tables. Genes are given as human symbols even where the study used another organism, and not in the table's order.

Column: 109_2026_2718_MOESM2_ESM.xlsx-Sheet_1-Targets_genes
Genes (10): CCNG1, GALNT10, HMOX1, IFNL3, KLF6, NDRG3, NEGR1, PEG10, PTTG1, SIRT1
